Paper: PMC2885134
Source: Rummagene, which extracts columns of genes from supplementary tables. Genes are given as human symbols even where the study used another organism, and not in the table's order.

Column: v1.xml-Table_1-a_Influence_of_darapladib_on_the_most_upregulated_more_than_tenfold_genes
Genes (9): CHI3L1, CD68, CD48, MMP9, ITGB2, NCF1, CD4, NPL, CCR1
